Paper: PMC7417703
Gene lists read by software from the paper's tables and supplementary files (Rummagene). Names were converted to human gene symbols, whatever the organism studied; row order is not kept.

Column: JCMM-24-9457-s001.docx-1-Genes
Caption: variables, and obtain a set of variables with the highest threefold cross‐validated AUC (Figure **S1**)  Appendix S1  Click here for additional data file
Genes (17): NETO2 FAM131B TMEM200A ALLC HBA2 LAMP5 CREB3L3 SYT12 CYP19A1 TUBB1 APAF1 AMDHD1 C5orf58 WFDC10B CHADL CTSV EN1
